Paper: PMC9620658
Source: Rummagene, which extracts columns of genes from supplementary tables. Genes are given as human symbols even where the study used another organism, and not in the table's order.

Column: 12894_2022_Article_1119.nxml--Name
Caption: are involved in the cell cycle and AURKA is involved in oocyte meiosis (Fig. **6**)  Genetic analysis of potential therapeutic target genes of aspirin in bladder cancerGSK3BCDC20TPX2AURKACCNE1
Genes (14): AKR1C1, CASP1, CASP3, CCND1, EDNRA, HSPA5, MYC, NEU1, NFKBIA, PCNA, PRKAA1, RPS6KA3, TNFAIP6, TP53

Column: 12894_2022_Article_1119.nxml--Gene
Caption: are involved in the cell cycle and AURKA is involved in oocyte meiosis (Fig. **6**)  Genetic analysis of potential therapeutic target genes of aspirin in bladder cancerGSK3BCDC20TPX2AURKACCNE1
Genes (5): AURKA, CCNE1, CDC20, GSK3B, TPX2
